Paper: PMC10416766
Source: Rummagene, which extracts columns of genes from supplementary tables. Genes are given as human symbols even where the study used another organism, and not in the table's order.

Column: v1.xml-Table_1-Gene_symbol
Genes (8): ERG, ETV2, FGF2, FLI1, FOXC2, GAPDH, KDR, VEGFD
